Paper: PMC8566659
Gene lists read by software from the paper's tables and supplementary files (Rummagene). Names were converted to human gene symbols, whatever the organism studied; row order is not kept.

Column: 436_2021_Article_7294.nxml--Sample_number
Caption: the gp60 gene. All 9 samples where Cryptosporidium spp. was detected came from February **2**  Association between PCR results, date of sampling and hemato-oncological diagnosesF1F2F4F5F6F7F12F1JF6J
Genes (5): ATP5PF F7 F12 F5 F2
